Paper: PMC8869479
Source: Rummagene, which extracts columns of genes from supplementary tables. Genes are given as human symbols even where the study used another organism, and not in the table's order.

Column: biomolecules-12-00321.nxml--Unnamed_0
Caption: substrate. The kinetic constants were determined to measure the enzymatic activities of these PTPs (**Table 2**)  Kinetic constants for DiFMUP hydrolysis by PTPsPTPN1PTPN9PTPN11PTPRSPTPRF
Genes (5): PTPN1, PTPN11, PTPN9, PTPRF, PTPRS
